Paper: PMC10855370
Source: Rummagene, which extracts columns of genes from supplementary tables. Genes are given as human symbols even where the study used another organism, and not in the table's order.

Column: ijms-25-01661.nxml-Table_2-Primer
Genes (5): FFAR2, FFAR3, IL10, IL6, TLR4
